Paper: PMC8688884 (part 1 of 2)
Source: Rummagene, which extracts columns of genes from supplementary tables. Genes are given as human symbols even where the study used another organism, and not in the table's order.

Column: mmc10.xlsx-Astrocyte-TABLE_S7A-_INSTRUCT_PROTEIN-DOMAIN_INTERACTION_DATA_OF_ASTROCYTE_TP
Caption: Supplementary data 10
Genes (21): SNRPE, FKBP8, HBA2, KCNJ10, TIMP3, NME1, MACF1, DIABLO, STK36, ACTR1A, DST, ARPC5, RHOA, TOLLIP, MEIS1, CREB3L4, BDNF, SNRPD2, KRT19, RAB34, CDK4

Column: mmc10.xlsx-Astrocyte-Unnamed_1
Caption: Supplementary data 10
Genes (22): TGFBR1, PLD1, AHSP, NME4, SNRPD1, KRT15, NTF4, KCNJ16, MAST2, HOXA11, CCND1, BRCA2, BIRC6, SPTBN2, HERPUD1, ARPC1B, ACTA1, MMP2, ITGB4, MAPK14, BATF3, SNRPF

Column: mmc10.xlsx-Microglia-TABLE_S7B-_INSTRUCT_PROTEIN-DOMAIN_INTERACTION_DATA_OF_MICROGLIA_TP
Caption: Supplementary data 10
Genes (39): BATF3, RASD2, BTG1, HLA-DRA, FGR, RNF114, MAPKAPK3, FTL, NUAK2, RUNX3, SH3BP2, FADD, C2, S100A8, EIF4EBP1, TLR5, RELB, PXN, CD3E, IL1R2, IRF1, RELA, SERPINE1, BATF, PYCARD, MYC, PLAU, LIF, CACNA1S, NCF2, TNNI2, CRADD, CTSB, ZYX, CSF3R, RHOH, TNFRSF14, CD80, VIPR1

Column: mmc10.xlsx-Microglia-Unnamed_1
Caption: Supplementary data 10
Genes (39): EIF4E, NFKBIA, TRADD, ENAH, RIPK1, GRB2, TNFSF14, S100A9, CNOT8, F2, IL6ST, IL1B, ACVR1, NFKB2, CRKL, CTLA4, UBE2E1, CALM3, HLA-DRB5, BATF3, ATF7, NFKB1, CST7, VAV1, SYK, FTH1, VIP, NLRC4, PIK3R1, KCNH2, TNNT3, NCF4, MAPK14, IRF9, MYD88, MAX, MASP1, CBFB, PLAT

Column: mmc10.xlsx-OPC-TABLE_S7C-_INSTRUCT_PROTEIN-DOMAIN_INTERACTION_DATA_OF_OPC_TP
Caption: Supplementary data 10
Genes (15): SNRPB, RFC4, PKMYT1, DBP, RFC2, ITGA9, CDK2, ADAP1, PCNA, CRIP1, CCNE2, RAMP1, JAM2, H2AX, RIMS1

Column: mmc10.xlsx-OPC-Unnamed_1
Caption: Supplementary data 10
Genes (15): ITGB1, KIF13B, SH3GL3, F2RL2, CALCRL, TIAM2, GRB2, RFC3, CDK2, RFC5, CDK1, CEBPB, FEN1, CCNB2, SNRPD1

Column: mmc10.xlsx-MO-TABLE_S7D-_INSTRUCT_PROTEIN-DOMAIN_INTERACTION_DATA_OF_MO_TP
Caption: Supplementary data 10
Genes (22): GRK2, IDH3A, IGSF21, PRKD3, PRKCA, CACNA1C, BAIAP2, KCNJ3, ARHGAP32, PPP3CA, IKBKB, LIMS1, TAOK1, PAFAH1B1, PJA2, MYO9A, RABEP1, PDPK1, PAK3, MAFG, MCL1, NCK1

Column: mmc10.xlsx-MO-Unnamed_1
Caption: Supplementary data 10
Genes (22): BAX, MAP3K7, CDK2, CD3E, RAB4A, FKBP8, PRKCE, CDC42, CALM3, CRK, CSNK1E, LPXN, BTK, PAEP, PAFAH1B2, GIT1, UBE2W, KCNJ6, IDH3G, NCKIPSD, GSK3A, ATF7

Column: mmc10.xlsx-NFO-TABLE_S7E-_INSTRUCT_PROTEIN-DOMAIN_INTERACTION_DATA_OF_NFO_TP
Caption: Supplementary data 10
Genes (35): RAMP2, THRB, GNA13, MPRIP, CHN1, MAGI1, MBP, CIT, DOCK3, TFPI, WEE1, DUSP8, PCGF2, EPHA2, PTPRR, WASF1, TF, ACVR1B, GNA12, DLG3, TRAIP, RDX, NEDD9, CACNA1A, DYNLL2, NFASC, RNF125, IPO13, CFH, CASP8, PTPN12, PROS1, SERPIND1, CDC42EP4, KIT

Column: mmc10.xlsx-NFO-Unnamed_1
Caption: Supplementary data 10
Genes (33): UBE2I, CRK, BCAR1, CDC42, DNAL4, CASP9, PDGFRB, RXRA, UBE2Z, UBE2T, F2, NHERF1, C3, RHOA, EPHA1, RAC1, CALM3, ELANE, PROC, ARHGEF1, UBE2D4, CDC25A, CDK1, ARHGEF12, INHBB, CALCRL, CYFIP2, ACVR1, TFRC, JAK2, ERBB4, PTK2B, HLA-DRB5

Column: mmc10.xlsx-Astro_MO-TABLE_S7G-_INSTRUCT_PROTEIN-DOMAIN_INTERACTION_DATA_OF_ASTROCYTE_AND_MO_TP
Caption: Supplementary data 10
Genes (7): DDB2, ABR, PDGFC, NRXN1, VEGFA, PTPRZ1, SOX2

Column: mmc10.xlsx-Astro_MO-Unnamed_1
Caption: Supplementary data 10
Genes (7): PDGFRA, CSK, ABL1, NLGN3, PGF, POU2F1, DDB1

Column: mmc10.xlsx-Micro_NFO-TABLE_S7I-_INSTRUCT_PROTEIN-DOMAIN_INTERACTION_DATA_OF_MICROGLIA_AND_NFO_TP
Caption: Supplementary data 10
Genes (18): RGS14, CCR5, CD180, CYBA, ITGB2, ARHGEF6, ATF3, TLR2, VAMP8, CEBPB, NCF1, FCER1G, RAC2, DGKZ, FHL3, IFNGR1, LCP2, CD74

Column: mmc10.xlsx-Micro_NFO-Unnamed_1
Caption: Supplementary data 10
Genes (17): NCF4, LCK, NCF2, SNAP23, SYK, TRIP6, JUN, RELA, ITGAX, GNAI1, HLA-DRA, PRKCA, SH3GL3, LY86, MYD88, IFNGR2, CXCR4

Column: mmc10.xlsx-OPC_NFO-TABLE_S7L-_INSTRUCT_PROTEIN-DOMAIN_INTERACTION_DATA_OF_OPC_AND_NFO_TP
Caption: Supplementary data 10
Genes (67): VIP, SHANK2, RPH3A, CRHR1, ACVRL1, LEF1, ATXN7L3, IGF1, SPC25, CPLX1, NPPC, ITGA4, PLK4, MCM2, FBXW7, IL2RG, DLG4, LDB2, PSD, PLK1, RGS11, YWHAH, GFRA1, TRIM2, ENG, RAD51, YWHAG, TIAM1, APC, S100A1, PDGFRB, SIGIRR, STXBP1, PLAT, MMP2, ITGA5, NFE2L2, ITGA1, POLD3, MCM6, EFNA5, TNR, RNF43, SOCS2, CNKSR2, MAST1, TRIM46, FLNA, TEK, RGS4, ADCYAP1, CELF3, ICAM5, CDH5, CD93, BCL6B, MCM5, MCF2L, ARK2C, KIRREL1, EMX1, RAB6B, CAMK4, PACSIN1, CDCA8, AKT3, PPP1R13B

Column: mmc10.xlsx-OPC_NFO-Unnamed_1
Caption: Supplementary data 10
Genes (59): TGFBR3, CRH, EPHA2, GNB5, PLEKHA5, USP6, CAMKK1, IGF1R, PRKCZ, TGFBR1, RAB3A, STX1A, MCM4, RAC1, GNAQ, CNTN1, SRC, UBE2D3, VIPR2, ADCYAP1R1, MCM7, F12, GRB2, UBE2U, MMP14, FYN, GDNF, YWHAE, MAFK, TNIK, PTPRO, IGFBP5, CSRP3, JUP, IL7, ITGAL, CHEK2, SKP1, UBE2E1, BRCA2, RBFOX1, UBE2D1, LRP1, MYD88, NPR3, HOXA10, STX3, INCENP, CTNNB1, SPC24, PTPN12, ERBIN, BCL6, ANKRD24, ACVR2A, POLD2, NPHS1, S100P, ITGB1

Column: mmc10.xlsx-NFO_MO-TABLE_S7M-_INSTRUCT_PROTEIN-DOMAIN_INTERACTION_DATA_OF_NFO_AND_MO_TP
Caption: Supplementary data 10
Genes (19): TGFB1I1, ARPC1B, RBP4, SH3GL2, FOXP2, RIPK1, IGFBP4, PLCB1, CHML, PTPRM, IQGAP2, TNFRSF10B, LCK, SHC3, TGFBR2, EPHA5, RRAS2, TIMP1, COL4A1

Column: mmc10.xlsx-NFO_MO-Unnamed_1
Caption: Supplementary data 10
Genes (19): EFNA4, NFATC2, RAC1, FADD, TTR, CTNND1, SH3GL3, CRKL, NTRK2, ARHGEF6, BMPR1B, RAB5A, GNAQ, COL4A2, MMP3, IGFBP1, RIPK3, PTPN12, ARPC4

Column: mmc10.xlsx-OPC_MO-TABLE_S7N-_INSTRUCT_PROTEIN-DOMAIN_INTERACTION_DATA_OF_OPC_AND_MO_TP
Caption: Supplementary data 10
Genes (6): EPHA4, RFC3, EXOSC8, CHEK1, SYNE2, DSCAML1

Column: mmc10.xlsx-OPC_MO-Unnamed_1
Caption: Supplementary data 10
Genes (6): TLK1, ACTC1, EFNA2, EXOSC9, MAGI2, PCNA

Column: mmc10.xlsx-Astro_OPC_NFO-TABLE_S7O-_INSTRUCT_PROTEIN-DOMAIN_INTERACTION_DATA_OF_ASTROCYTE_OPC_AND_NFO_TP
Caption: Supplementary data 10
Genes (10): ANK2, ERBB2, GABBR2, EGFR, RORB, B2M, NR4A2, CD9, NOTCH3, A2M

Column: mmc10.xlsx-Astro_OPC_NFO-Unnamed_1
Caption: Supplementary data 10
Genes (10): CD63, DLL1, CISH, CELA1, ABL1, GABBR1, NCOA1, RXRB, TNIK, FCGRT

Column: mmc10.xlsx-Micro_NFO_MO-TABLE_S7T-_INSTRUCT_PROTEIN-DOMAIN_INTERACTION_DATA_OF_MICROGLIA_NFO_AND_MO_TP
Caption: Supplementary data 10
Genes (12): HCK, MAFB, CDK6, PTPN6, ARHGDIB, CASP1, RGS19, MSH5, PTPRC, PRKCD, ITGB5, NEK6

Column: mmc10.xlsx-Micro_NFO_MO-Unnamed_1
Caption: Supplementary data 10
Genes (12): PDGFRB, LCK, RPS6KB1, PRKCZ, NFE2L1, ITGAV, GNAO1, CCND1, MAP4K5, MSH4, RHOH, NOD1

Column: mmc10.xlsx-OPC_NFO_MO-TABLE_S7V-_INSTRUCT_PROTEIN-DOMAIN_INTERACTION_DATA_OF_OPC_NFO_AND_MO_TP
Caption: Supplementary data 10
Genes (24): NRP1, VCL, EPHB4, TIMP4, ACTA1, HSPB1, RBM24, NOS1, RHOJ, CDKN1A, GIPR, DOC2A, CDKL1, RAD18, EPHA7, TPX2, DOC2B, GEM, BIRC5, ELAVL2, MCM3, CPNE6, PRKCE, PLEKHA1

Column: mmc10.xlsx-OPC_NFO_MO-Unnamed_1
Caption: Supplementary data 10
Genes (22): RBFOX1, EFNB2, UBE2A, MCM2, CDK2, GIP, VIL1, AURKA, GRB7, CRYAB, TGFBR1, CASP9, PRKD1, UNC13B, KDR, EFNA5, TLN1, SH3BP4, HNRNPAB, MMP2, SNTA1, PDLIM7

Column: mmc10.xlsx-Astro_OPC_NFO_MO-TABLE_S7W-_INSTRUCT_PROTEIN-DOMAIN_INTERACTION_DATA_OF_ASTROCYTE_OPC_NFO_AND_MO_TP
Caption: Supplementary data 10
Genes (7): ID1, ID3, NOTCH2, IL1RAP, CCNA1, CAMKK2, S100A16

Column: mmc10.xlsx-Astro_OPC_NFO_MO-Unnamed_1
Caption: Supplementary data 10
Genes (6): PAK3, IL1R1, MYOD1, CAMK1, S100A14, JAG1

Column: mmc7.xlsx-OPC_NFO-Unnamed_2
Caption: Supplementary data 7
Genes (11): ABCC6, NPNT, ANKRD13B, ART3, BCAT1, CHST5, SOX1, CHCHD10, ZDHHC14, COL11A2, SLCO1C1

Column: mmc7.xlsx-OPC_MO-Unnamed_2
Caption: Supplementary data 7
Genes (6): TMEM121, B3GAT2, IL17D, MTSS2, GRIK4, CAV2

Column: mmc4.xlsx-Astrocyte-TABLE_S1A-_ASTROCYTE_AND_TP_GLIOMA_COMMON_GENES
Caption: Supplementary data 4
Genes (58): GREB1, CAPS2, GPR63, KCNJ10, EIF4G3, TNNT3, MACF1, HBA2, NEBL, MDN1, SLC6A1, ABCC12, OR2H2, CDC26, ARHGEF33, ACOT1, NIPAL1, CYP7B1, ACTR1A, CYP4F2, GCSH, GHITM, ACVR1C, SLC2A4, CATSPER2, SYNPO2, TMC7, DST, KRT19, SMYD1, MMD2, LDOC1, BDNF, SREBF1, FOLH1, MYH6, MYH15, RHCG, TOLLIP, TMEM229A, ADAMTS19, HSD17B6, PKP2, SEMA3B, CYP26B1, FKBP8, RAPGEF3, DRC11, EXD1, NPHS1, TSGA10, GPR179, RPL9, PER3, NR1D1, BLTP1, ZNF839, NDUFB8

Column: mmc4.xlsx-Astrocyte-Unnamed_6
Caption: Supplementary data 4
Genes (117): PDSS1, CMC1, ARHGAP42, RPL36, PFN1, HS3ST3B1, SSR2, TIMP3, DIABLO, RPL32, MT2A, PABPC4L, HLA-A, RPL29, OST4, RPS9, HOXB2, RPLP0, LIPT1, HS3ST3A1, RPS15A, ZNF823, SLC2A10, CCDC18, RHOC, AGBL2, ZNF878, GYS1, NUBP2, HDHD5, MYL6, CAPZA2, RFXANK, CA3, MUC1, FMO4, RPS4X, SPATA17, RPLP1, EVC2, RHOA, CCL5, ANAPC11, SNRPD2, RAB34, CLNS1A, ARPC5, STK36, KCTD14, RPL23A, RPL8, VGLL2, ARL6IP6, PXMP2, ARRDC3, RPL18, ZNF345, NME1, ADAMTS6, DDOST, LAMA2, SLC26A6, KDELR1, ADAMTS5, SP6, PLSCR1, ZNF22, SEC61G, SNRPE, RPL10A, ZNF700, IL15RA, LPAR2, DAD1, DPPA4, OSR2, SSR4, RPL35, RPL27, RPS5, RB1, NAT1, GPX1, SEC13, VEPH1, MAPRE1, MYL12A, DDAH2, NEXN, KDELR2, CD320, RPL11, CDK4, GLIS3, FAM181B, TOMM5, TMSB15B, RPL39, MEIS1, RPS3, VNN1, ZNF433, ILF2, RACK1, IL18, SNRPF, MAD2L2, RPS16, CREB3L4, NVL, PTN, KIF24, HLA-B, MKS1, RPS27L, RAB9A, MRPS14

Column: mmc4.xlsx-Microglia-TABLE_S1B-_MICROGLIA_AND_TP_GLIOMA_COMMON_GENES
Caption: Supplementary data 4
Genes (42): SIRPB1, LY6D, HPN, NUAK1, MYL2, CCL3L3, SUN2, CD22, SERINC3, KLHL38, RILPL1, MYOM1, PAOX, LIPH, NRAP, BCO2, SMAP2, RASD2, FNIP2, ASB2, PLA2G4D, MYADML2, XIRP1, IL36R, HRH2, RPTOR, RPS6KA4, VIPR1, NAGPA, CDH23, PWWP2B, SYNGR1, PNPLA7, TRPM2, USP35, CACNA1S, GPAT2, GUCA1A, ELMO1, MYO18B, ROGDI, TMEM52

Column: mmc4.xlsx-Microglia-Unnamed_6
Caption: Supplementary data 4
Genes (236): MYO1G, STX11, TNFRSF14, GGT5, CMTM7, EHD4, FPR1, TRIM14, BTG1, LIF, ITPRIPL1, OAS2, LSM10, NLRC4, SLC39A1, HAVCR2, RHOH, SLC43A1, TCIRG1, EPSTI1, RBM47, PYCARD, ABHD15, MYC, PECR, LY9, APOC2, IL10, ITGB3, RNF114, STK10, CD84, MAN2B1, TRPV4, SIGLEC7, WAS, RIPK3, GMFG, CEACAM4, LPCAT3, LAT2, IRF1, CLEC12A, BTK, SPG21, SASH3, MGAT1, PTPN7, COTL1, PIK3R5, RNASE2, CLEC4A, CRY1, MYD88, CD300A, HPSE, CD80, ELF4, LPXN, IL1R2, UNC13D, S100A8, APOBEC3H, SHMT1, GPR157, FCGR3A, C2, SLC2A9, TLR5, TGFBI, SLC11A1, ZYX, CD101, TREM1, NUAK2, LTF, EVI2B, PRG2, BCL2A1, CD163, SCPEP1, DOK1, RELA, PLBD1, RNASE6, SLFN13, CD3D, CLEC7A, TNNI2, OASL, AUP1, MAP3K14, NOD2, SIGLEC11, CYTIP, ZSWIM4, TAPBPL, SERPINB8, MMP9, RBM38, TRIM5, PPP1R3B, UBA7, FCGR2C, CSF2RB, CARD16, ARL11, CIB1, NEU1, CSF3R, SIGLEC1, CTNS, CD48, PPCDC, RUNX1, TLR1, SLAMF9, BCL3, CCR2, MYBPH, CKM, C1RL, MS4A6A, PSMB9, ARHGAP9, RNASE10, HLA-DMB, IRAK4, HS1BP3, CRADD, HK2, CYBB, TIPE2, LAIR1, HCST, SERPINE1, RAB27A, ADAM8, PTPRCAP, CD300LB, FGR, BRI3, NEURL3, CLCF1, CST7, HLA-DOB, ST14, CYSLTR1, NCF2, GALM, TNIP2, DNASE2, SAP30, RELB, IL4I1, GUSB, MXRA8, ABCD1, NCF4, IL4R, SH3BP2, BATF, LBX2, MCOLN2, FADD, IGSF6, TMCO4, SLC16A3, CEACAM1, CD72, CTSB, LILRA2, SFT2D2, MAPKAPK2, TRAF3IP3, FPR3, HLA-DRA, SIRPG, GRN, MAPKAPK3, RUNX3, CD4, SLFN12, FCGR3B, EIF4EBP1, MED11, GBGT1, TRAF5, RNASET2, GPR18, FPR2, PXN, CSF1, TMEM106A, ZNF691, ZMYND15, HVCN1, ANG, BATF3, PCTP, SNX20, HP, CLEC4E, SLAMF6, IL2RB, HLA-DOA, CD2, NAGLU, ABCC3, SLC16A10, RNASE3, CSTA, DOK2, P2RX4, CD3E, MS4A7, TLR8, GDF15, GLIPR1, MSR1, FCGR2A, FCGR1A, PLAU, FTL, TREML2, ITGAL, TBC1D10C, ADORA3, NKG7, GPR65, MMP19, SIGLEC9, ABI3, SLAMF8, ERMAP, SP110

Column: mmc4.xlsx-OPC-TABLE_S1C-_OPC_AND_TP_GLIOMA_COMMON_GENES
Caption: Supplementary data 4
Genes (95): IQSEC1, NBEA, HLF, CSMD3, C1QL2, MAP2, HSPH1, GPR61, RIPPLY2, TMOD2, CA10, ADAP1, INSYN2B, KRT1, CNTNAP5, LPO, JAKMIP3, GDPD5, GNAO1, LRRTM2, KIF1B, JAKMIP1, CPLX3, GPLD1, COBL, PCDHGA12, PGP, PPP2R2C, PRKG2, RTN1, CBLN2, FLRT1, DBP, LPCAT4, INPP5J, RASAL1, ASB4, RAPGEF4, SORCS1, PTER, SNRPN, CLVS1, WFS1, ANKS1B, ITGA9, KLC2, TMEM132D, LPGAT1, PHACTR1, C1QL3, XYLT1, PPP4R4, KCNH8, TMTC1, ARHGAP23, TSPAN5, TMEM196, ELAVL3, CEND1, RIMS1, GALNT16, LPAR3, KIF5A, TULP4, SRCIN1, NAP1L5, BRSK1, FAM107B, NALCN, ANK3, TAFA4, SCN2A, CPEB1, DIRAS1, EML2, GPC5, TMEM144, SPOCK3, LRRC4C, UNC5C, DGAT2, KHDRBS2, RASGRF1, MC4R, ANXA11, PCDH20, GRID1, PLCH2, LNX1, EPS15, VAT1L, WNT4, NKAIN2, RAB3A, KLC1

Column: mmc4.xlsx-OPC-Unnamed_6
Caption: Supplementary data 4
Genes (151): KPNA2, EZH2, PIGF, GGH, SLC25A15, PCLAF, DTYMK, FUCA2, PCDHB9, HIBADH, DRC9, MPV17, DEPDC1B, PCDHGC3, RNF144B, CCDC34, RAMP1, POC1A, CDK2, CRLS1, RCC1, EDA2R, C21orf58, NME4, CENPH, EME1, ARHGAP31, KNL1, NTN1, WDR76, WDR62, ARL2BP, SNRPB, FAM180A, TNPO1, CKAP2, HJURP, PRRX1, H2AC17, DIAPH3, GPX7, PKMYT1, JAM2, DSN1, CENPK, NEMP2, UGDH, CENPN, CAV1, ABCB4, RPS27, CIP2A, HMGN2, SELENON, DENND2A, CD302, IGFBP3, MNS1, LBH, POLD2, MCM10, ATAD5, STK32A, PRKD1, HMGB2, KNTC1, PMP2, OIP5, PDLIM5, EDNRA, LOXL3, SPRY1, S100A4, RFC5, GNG5, UBE2T, RAD54L, BRCA2, FANCG, CHI3L1, RPS11, TMBIM6, H2AX, PPP1R14B, NFE2L3, AGPAT5, CLSPN, CRIP1, TMEM154, GALNT10, THBS3, OSGEPL1, XRCC2, GNG11, PHF19, FAM111B, POLQ, ADAM12, FAM114A1, ACKR3, GINS3, BARD1, NIBAN2, KLHL13, FBXO5, CHEK2, MND1, PSTPIP2, POLA2, P4HA1, ITGB8, RRM1, GTSE1, S100A3, CD276, GPNMB, RPLP2, DPYD, RFC2, ZWILCH, ARL4A, C5orf34, POLD1, CSPG4, KIF14, NCAPG2, COMMD4, CDC6, SGO2, NEDD1, DEPDC1, RNASEH2A, ACP6, RFC4, KIF4A, VSIG10, GINS4, CCNE2, SGO1, MASP1, KIF20B, EXO1, TEX261, MFSD1, SKA3, FANCI, CENPQ, RPA3, PCNA, GMNN, TMEM100

Column: mmc4.xlsx-NFO-TABLE_S1D-_NFO_AND_TP_GLIOMA_COMMON_GENES
Caption: Supplementary data 4
Genes (342): CD200, ZFP57, GLRA3, GALNT6, ATE1, ZNF365, SPNS2, KCNB1, B4GALT6, HCRTR1, SSX2IP, PRKACB, CLCN6, CCDC144A, PPM1L, MAGI1, SYDE2, KLHL3, TPRN, FLRT2, TACC1, FAM131A, RAB9B, RUNX1T1, PCNX2, SVOP, NKX6-2, NRSN1, RALYL, LSAMP, HTR2A, AUH, SLC22A23, TSPOAP1, FAM163A, CARMIL3, SCD, PCDH11X, ARHGEF28, LRFN2, CHGA, PHOSPHO1, BTRC, PLEKHG3, SLC38A1, POU6F1, REPS2, CHN2, EXTL1, AGPAT4, HK1, ARRB1, TMEM125, RAB40C, GRIA1, GPR85, SGK2, ABHD8, PDE4A, KCTD1, GPR162, SYN1, PCYT1B, RNF125, ADRB1, CDH18, ZNF488, CACNB3, TIPE1, SLC22A15, PYGM, BOK, C10orf90, PPP1R12B, CPNE9, APBB1, TYRO3, STAU2, KCNA1, PCDHA7, ENPP4, MAP1A, SLC45A1, PRKCZ, SFXN3, ELAVL4, MADD, CAMK2N1, ATP7B, DUSP7, RNF128, RAP1GAP2, LMTK2, SERPIND1, RASGEF1B, ST6GALNAC6, FAM174A, RGR, IQSEC2, CNTNAP1, NDRG3, DISP2, NCOA7, ACVR1B, NSMF, KLHL34, SEC14L5, TLCD3B, SLC4A10, FBXL16, SLC7A4, SLC1A6, CDH12, ARHGEF7, IGSF8, TAC1, C12orf76, DIXDC1, REEP5, KCNMA1, PDE10A, FAM53B, LYNX1, NMT2, EEF1A2, AVPI1, GPR62, KCNC1, PELI3, LRP11, SPATA2, RAP1GDS1, COL19A1, CACNB2, OXCT1, NETO1, AP3B2, PTPN5, LGI3, AHI1, LHPP, MICAL3, KCNAB1, PLEKHH1, WNK2, NAV3, LINGO1, CALY, CADPS, ADGRL1, DLG1, TECPR2, DLG3, CCKBR, AMER2, EPHB6, GABRB3, RHBDL2, NPTN, GPR45, GLRB, DOK6, CYFIP2, NIPAL3, RAB15, PNMA2, MYO5A, KIRREL3, SSTR3, CAMTA2, PCDH11Y, SBF1, DNAJB2, SGSM1, CD55, WDR17, LONRF2, RHOF, SLC4A3, TF, AMIGO1, LUZP1, COL26A1, KCNC2, DLGAP2, TANC2, RFLNA, RICTOR, DGKG, CACNA1A, ENTPD6, HMGCS1, SYN2, LY6H, NFASC, GRIP1, SCN1B, CACNB1, AACS, RAB26, PTPRN2, MATN1, PPP1R14C, SCN2B, LRRC10B, PLEKHG5, ITPR1, NRN1, ABCA2, TMEFF2, ESRRG, DYNLL2, CACNA1G, THRB, KLF13, CACNA2D3, GRM4, MOG, NSF, ASIC2, PNPLA3, IPO13, TUSC3, KANK4, TERF2IP, CACNG8, PTPRR, GNAI1, STX1B, PDK2, PRKCB, NOS1AP, PDE6B, FAM13B, CIT, PIP5K1C, TPD52L1, KLK6, DDN, SNX30, CRIM1, GUCY1A1, DUSP8, KIF17, PLP1, NEFH, BICDL1, BCR, MPRIP, CBFA2T3, MTMR7, TBC1D9, FGF12, MAGEE1, SATB1, PIGZ, LMTK1, USP20, CYLD, CTXN1, FRY, DMXL2, PGBD5, CHN1, RAB37, QDPR, ATCAY, DLGAP3, DHCR24, BEST1, BARX2, SLC27A4, PLD1, ALDH1A2, MPP3, PHYHIP, SRRM3, SGTB, TMEM151B, TAFA1, FSTL5, MBP, ADGRB3, CAMK2A, LRRC7, CARNS1, ELOVL7, DIRAS2, CERCAM, TAGLN3, RDH13, ERMN, CLSTN3, IL34, TLCD4, ATP6V1G2, DNAAF9, WASF1, NOL4, FHOD3, STAM, UNC5A, ATP8A2, CABYR, CLEC2L, MINK1, TMEM121B, GABRA2, DOCK3, GALNT17, PNMA8B, GAD1, CELSR2, PLD6, MAL, PNCK, HPCAL4, USP54, ATP13A2, OPALIN, INPP5F, CADPS2, ITPKA, TMEM63A, PPM1H, ADAMTS8, PPP2R2B, KCNH7, ZYG11B, USP46, DNAJA4, NAP1L2, ATRNL1, CLIP3, GPR158, PREX2, NIPAL4, PCDHAC2, ASPHD2, PCSK2, SLC2A6, KIT

Column: mmc4.xlsx-NFO-Unnamed_4
Caption: Supplementary data 4
Genes (164): SUCLG2, EFNB1, CASP8, POLR2G, MR1, ERP27, P3H3, COL6A2, IQGAP3, MANEA, PSMC3IP, SPMIP4, ESPL1, EVA1A, NRM, FNDC3B, PBX3, CYP20A1, MED30, NEIL3, IGF2BP2, CENPA, FCGRT, RAMP2, DUSP6, GNA12, UBTD2, ALDH3B1, LMNB1, RDX, TLR3, BMP1, POLE, G6PC3, USP39, ACOT9, POSTN, NEDD9, DPY19L1, EN2, SFT2D3, PLVAP, PCGF2, GNB4, LYPD1, CDC25B, HAUS4, C1QTNF1, PYGL, CEP135, PCOLCE, CFH, TAGLN2, H2BC12, ECSCR, MFAP4, PROS1, STEAP1, S100A9, RREB1, MRC2, EPHA2, FIBIN, SPAG4, LOXL2, HES1, TBCA, PRKD2, ALOX5, TSPO, GNA13, DPYSL3, LGALS9, MRPS6, PGM3, VAT1, WEE1, MMP11, SRPRB, ARF4, DDR1, ZDHHC12, RELL1, ABCA1, TMEM107, SPRY4, FZD7, HPS5, HAS2, ZEB1, BACE2, SERPING1, MDFIC, CTNNAL1, ANP32B, GNG12, MSI1, FAM20C, ELK3, PLA2G4A, TBCCD1, JAG1, FILIP1L, ADGRE1, PTPN12, TMEM37, COL4A6, CD68, WDR90, PHC2, CMTM3, UST, IQGAP1, ADAMTS9, ZC3HAV1, ABHD4, EML4, PYCR1, TCF7, TFPI, FHL1, ANTXR1, MGP, MYO1C, RBM43, TSPAN4, ORMDL2, DBF4, E2F8, MPZL1, ADM, SLC1A5, SAMSN1, HMMR, ARMCX6, KANK2, ANO6, ZNHIT1, TLCD3A, STING1, GPR161, CAPN5, CEP55, SCARF2, ELN, FKBP9, TMEM204, ASAP3, MEX3A, CDC42EP4, ANXA4, EHD2, LAMC3, EIF4EBP3, HEYL, GLRX, INPPL1, CKAP4, SMAGP, TRAIP, ANPEP, BNIP2, ELF1, MED20

Column: mmc4.xlsx-MO-TABLE_S1E-_MO_AND_TP_GLIOMA_COMMON_GENES
Caption: Supplementary data 4
Genes (161): SPIRE2, SYNE1, PRKCA, ALCAM, SLC2A13, PCDH10, DACT3, HYCC2, FBXO34, MGAT5B, PCNT, BEND4, ABCA3, BDP1, PSD3, SV2C, PITRM1, PRRG1, INPP4A, DENND5B, HAGH, ITPK1, NRXN2, NF1, KLHL32, FAM174B, NAP1L3, IGSF21, PTBP2, PDE8B, KLF16, KIFAP3, CDH7, GRIA3, ASH1L, BEX2, MECP2, MAFG, WDFY3, PAFAH1B1, RNF6, CACNA1C, MYO9A, KCNC3, IDH3A, KCNH4, SLC45A4, SYNJ2, KCNMB4, PRKG1, SBNO1, CDKL5, TSC1, DMXL1, NRG1, EXOC6, MYSM1, DOP1A, ALDH2, LRFN1, OGA, PPP3CA, SVIP, OPA1, SHF, RAB3GAP1, FAM171B, R3HDM2, CLIP4, DLEU7, ARHGAP20, KCTD8, CCSER1, FN3K, GRK2, PIP5K1B, SYNJ1, RABEP1, TRIM23, LRRC4, ARHGAP32, MROH1, GPRASP3, ADAM23, GNAQ, SEMA6B, EML5, BAIAP2, G3BP2, HECTD1, NECAP1, CDH13, XKR4, BOD1L1, PXK, SHISA9, KIF3A, LDB3, ZFR2, PKD1, CAMSAP1, CSMD1, CNTN6, NKD2, ARHGEF9, UBR3, NDEL1, ARHGAP35, HDAC11, FAM169A, ENTREP2, MBLAC2, MAP3K10, ACY3, CAMKK1, ATP2B3, CERT1, IGSF10, LRRC4B, RYR3, MYPOP, BMPR2, DUSP3, HDAC4, GABRG3, PJA2, PDZD8, CAND2, RIC3, TLN2, SYTL2, HHATL, PTPRT, R3HDM1, LARP1, SLC12A6, UNC80, MAST3, BCL2L2, TAOK1, PHLPP2, KCNJ3, BTBD9, MEGF8, PVALB, CTNNA2, TMEM170B, SCN8A, RUNDC3B, CADM3, PDPK1, SCAI, MICU3, FSD1L, FOXO4, PAK3, CACNA1D, CLSTN1, ZCCHC2, ICA1, OTUD3

Column: mmc4.xlsx-MO-Unnamed_6
Caption: Supplementary data 4
Genes (118): CALD1, PLPP5, SLC38A6, LTBR, MCL1, TPST1, MRPL52, CALU, TTC27, RHBDF1, DPH6, MALT1, MID1, TSPAN12, CPSF4, ZMYM1, EMG1, STK38, DSEL, IKBKB, PRKD3, FBXO30, CC2D2A, LRRCC1, MTHFD2L, PLEKHF2, SYDE1, NECAP2, SLC6A9, F2R, RPL22L1, NCK1, IFT81, LRATD2, ERGIC1, TANC1, CBFB, IFI30, ZFAND6, ZIK1, TCF7L1, DISC1, CASP6, RAP1B, SLC31A1, HNRNPAB, CBX2, RARS2, ALG6, FGF11, PTK7, FOXS1, AURKA, INTS8, ETV6, IPO4, IGFLR1, WTAP, NT5DC2, C1QTNF6, STK3, MYBL1, SOX4, NUP37, PGGHG, ING3, SOAT1, PLIN3, SH3BGRL, TMED5, SNX7, CDCA7L, ST7, COPB1, TUBA1C, COLGALT1, STON1, DMRTA2, SEC11A, XRN2, LIMS1, DCHS1, SMARCC1, CDH11, BLM, LRRC59, NOL11, CASP2, MOB1A, PRCP, PPIL1, PRKX, FPGS, PCDHB16, TARBP2, CTBS, NUP54, SYPL1, PLEKHH3, ABHD5, PARP9, CBX8, CACNA2D4, CNTLN, RDH10, SNAPC1, STXBP4, YEATS4, NSMAF, PFKFB4, HAT1, DCAF13, ANTXR2, RPF1, SFRP4, SLC4A7, PDIA6, B3GNT5
